Paper: PMC10558950
Gene lists read by software from the paper's tables and supplementary files (Rummagene). Names were converted to human gene symbols, whatever the organism studied; row order is not kept.

Column: main.nxml--Gene
Caption: RNF182, DUSP9, TMEM176B, and GLIS1 were constructed using the multivariate Cox proportional hazards model (**Table 2**)  The results of Cox analyses for genes in the final signatureHRGPC2RNF182DUSP9TMEM176BGLIS1
Genes (6): GPC2, DUSP9, HR, RNF182, GLIS1, TMEM176B
